Paper: PMC5537500
Source: Rummagene, which extracts columns of genes from supplementary tables. Genes are given as human symbols even where the study used another organism, and not in the table's order.

Column: bjc2017196x3.xls-Supplementary_Table_1-Unnamed_1; bjc2017196x3.xls-ANGIO2-36_BL-Unnamed_1; bjc2017196x3.xls-ANGIO2-36_R-GENE
Caption: Click here for additional data file
Genes (54): NOTCH1, SMARCB1, APC, PTEN, FLT3, TP53, ALK, SMO, SRC, FGFR1, FGFR2, JAK2, CTNNB1, ARAF, RB1, GNAS, NRAS, FBXW7, PDGFRA, KRAS, STK11, ATM, AKT1, FGFR3, EGFR, BRAF, NF1, MLH1, SMAD4, RET, KIT, PIK3CA, HRAS, IDH1, ABL1, ERBB2, NPM1, MAP2K1, VHL, CDKN2A, JAK3, MPL, IDH2, KDR, MED12, MET, GNA11, CDH1, PTPN11, GNAQ, CSF1R, ERBB4, HNF1A, EZH2
